Source: Rummagene, which extracts columns of genes from supplementary tables. Genes are given as human symbols even where the study used another organism, and not in the table's order.

Genes (6): PVR, NDUFB6, AQP1, WBP2NL, NPPB, LRPAP1
Column: 330_2022_Article_8768.nxml--Unnamed_0
Caption: marginal association with CO and CI (Fig. 6). The details are summarised in Table **4**  Summary of the correlation between the enhancement parameters of pulmonary vein and clinical severityrsPAPdPAPmPAPPVRPAWPRAPCOCIBNP6 MWD

Paper: PMC9668953
